Paper: PMC10352282
Gene lists read by software from the paper's tables and supplementary files (Rummagene). Names were converted to human gene symbols, whatever the organism studied; row order is not kept.

Column: 41598_2023_38754_MOESM9_ESM.xlsx-KEGG-DEGs-Unnamed_2
Genes (50): FXN GOT2 NDUFV1 SIT1 TLR1 MRPL23 ATP6AP1 B3GAT3 PFN1 FLNA UBE2D1 NXT1 EDC4 POLR2E BTG3 PPP1CA NOP14 COX5A RPS2 ITGB2 PERP LTB LCK IMPA2 DDIT4 GRB2 SEC61A1 MPG PRSS23 YWHAQ B4GALT5 EIF5A CLIC3 TNFRSF1A PES1 RANBP1 SERP1 IDH2 XBP1 PRPF31 DUT PDK3 CD47 UQCRFS1 PGLS BCL6 MIF GPX4 ERCC1 ADA

Column: 41598_2023_38754_MOESM7_ESM.xlsx-DEGs-Unnamed_2
Caption: by the intersection of two core gene sets and DEGs (Fig. 3b, Supplementary Table **S6**)  Supplementary Table S6
Genes (252): FBXL15 MRPS26 OTULINL GPX4 PFN1 EXOSC3 MEGF9 GADD45GIP1 NOP14 FLNA LAT RHEB ERCC1 NXT1 ADA ZFYVE27 ABCA7 LDLRAP1 TUSC2 RAB2A PANK4 SUSD3 DGCR6L H2AC25 EMD YWHAQ MPG SYTL1 NR1H2 VIM PIK3R1 HBM CIB1 GIMAP1 C1orf35 YIF1B PERP ABHD17A SNF8 ZNF408 HAGH PPP1R2 TSEN34 EIF3G NBEAL2 RBM17 PDK3 XPA ABHD14A PDIA3 RDX TMED1 TREM1 MYDGF MRPL41 VCP AIP HEXB TACC3 ADGRG3 HMGN1 PVRIG CFD VMA22 GOT2 EEFSEC SMAP2 R3HCC1 OVCA2 TWF2 STXBP2 RRBP1 SMAP1 UBE2D2 CAPRIN1 PTPMT1 SLC3A2 KLHL22 NDFIP1 EIF3F CCDC112 SLC67A1 RANBP1 CHIC2 B4GALT5 NSMCE4A TNFRSF1A CISD3 CLIC3 MTMR14 PIK3IP1 UVRAG SYNGR2 PRPF31 UQCRFS1 RNH1 MRPL23 TLE5 RNF126 NOL7 ATP1B3 TPM4 NOM1 WDR77 HINT2 USP10 XBP1 SCAND1 ACD ADI1 SMC4 AKIRIN2 TSEN54 RNF130 MAP1LC3B FNBP1 PUF60 SERP1 FXN ANP32B TOLLIP CYBA MRPS34 TMEM134 TRAPPC5 RNASET2 NCBP2AS2 FNTA ARMC6 CYB561D2 NAAA PRSS23 PRAF2 PRADC1 FUOM TP53RK DPP7 SIT1 TLR1 GTF3A ARL6IP4 TLN1 SLC39A3 SLC66A3 PPP2CA LAGE3 ZFTRAF1 LILRA5 IMPA2 CLPP THAP7 B3GAT3 SURF4 PEPD RABAC1 ARF5 ATP6AP1 DDIT4 P4HB JTB DPH3 GPS1 BCL6 PAF1 ITGB2 CHMP1A RCSD1 PTPRCAP IDH2 RAB4A REX1BD MFNG LGALS3BP ILKAP GRB2 NDUFV1 ZDHHC1 ENOPH1 NCF1 EIF5A GNPTG CAPN1 PES1 SEC61A1 NUBP1 CCZ1B PGLS PAK2 MTDH SMARCB1 MIF ATP6V0E2 SUMO3 TRIR IFRD2 RBM42 CD55 ZNF302 TMEM183A SGF29 RPS2 CDPF1 TARS3 MACROH2A1 DUT CCT6A REXO4 CAPN7 PDIA4 ATP5IF1 TBC1D10C LRRFIP1 SIVA1 RALY MICU2 EDC4 PYURF PPP1CA LTBR AP1M1 RTF1 PPP1CC POLR2E FTH1 TMEM147 NSUN2 MRPS24 BTG3 SNRPB GGA1 LTB ZBTB24 LCK FNBP4 LRG1 TRPC4AP EPN2 ALDH2 MED9 UBE2D1 PRMT1 CD47 PAXX CLTA STK25 TEX264 CST3 COX5A DYNC2I1 TBL3 SPAG7 SLC35H1

Column: 41598_2023_38754_MOESM7_ESM.xlsx-DETs-Unnamed_3
Caption: by the intersection of two core gene sets and DEGs (Fig. 3b, Supplementary Table **S6**)  Supplementary Table S6
Genes (321): CD99 CCND3 NSMCE4A LDLRAP1 TLR1 FTH1 IFRD2 RNF138 LTBR ARPC5L IMPA2 TNIK EEFSEC ILKAP OVCA2 TRAPPC5 EDC4 ARL6IP4 TP53RK RBM17 VMA22 MYDGF LGALS3BP PPP2CA TRIB2 CYBA FERMT3 REX1BD SMAP1 CDC42EP3 FBXL15 SYNRG CDC14A RANBP1 GPS1 RNASET2 SP3 THEMIS2 MEGF9 TSEN34 AKIRIN2 B3GAT3 NR1H2 MAD1L1 PRPF31 MICU2 LAT TRIM27 ITSN2 TOLLIP PDK3 PRMT1 LTB HAGH P4HB XBP1 PANK4 RHEB YWHAQ EEA1 RTF1 GFUS MACROH2A1 IDH2 ATAD2B RALY NUP50 GYPC CD8A SEPTIN1 ATP5IF1 CST3 CCT6A DDIT4 THAP7 GOT2 FCGR2B ANXA11 MRPS34 FOXN3 NOP53 ATP1B3 DPP7 DGAT2 ETS1 ITPA SYNGR2 SYTL1 ADI1 POLR2E PLEKHJ1 DEK DGCR6L NCOR1 CAPN1 CHMP1A CISD3 RNF6 MPG CNP WAPL SLC3A2 RNASEH2B EPB41 TPM4 ARF1 IST1 PPP1CC ABHD14A PDIA4 SLC35H1 UVRAG TWF2 DPH3 KDM5B PAK2 RFTN1 NUBP1 BTG3 SIT1 TMCO4 PAF1 EIF3G BLTP1 SYNE2 TMEM147 ALDH2 UBE2D2 RNH1 OSBPL8 NSUN2 BCAP31 TLN1 TARS3 SNRPB ARF5 TOB1 RNF130 STXBP2 TRPC4AP MIF RAB4A FARSA SERP1 XPA ITM2B COX5A RBM42 UBXN6 RABAC1 DYNC2I1 PRSS23 SLC31A2 BLCAP ATP6V0E2 FCGR3B NFATC2IP ZBTB24 FLNA TSEN54 PCED1B SMAP2 ZNF408 RPN1 RCSD1 TMEM183A TRIR PDIA3 MRPS24 SCAND1 CFD NAMPT EIF5A TACC3 ALOX5 CNOT8 RASSF5 WDR77 PIK3R1 GGA1 PES1 SURF1 BCL6 MAP3K4 CD55 YTHDC1 PTTG1IP SQSTM1 HSPB1 UBE2D1 HMGN1 OSBPL11 COMMD5 TLR2 PPP1CA JTB SHISA5 FCMR CDC50A MFNG RAB2A NBEAL2 NCBP2AS2 HP1BP3 PRADC1 AIP APPL1 MED9 SIVA1 CCZ1B PPP1R2 C1orf35 RPS2 PYURF SPAG7 FNBP1 MBP SEC61A1 CIB1 CLTA MTG1 SMARCB1 ACAP2 AAK1 GPX4 DDX17 EDF1 RNF24 PGLS MNDA LST1 ATP6AP1 NOL7 ANP32B OTULINL CAPN7 TUSC2 GMFG SGF29 TNRC6A CLPP MRPS26 HBM ECSIT TBC1D10C CHIC2 ENOPH1 PVRIG NDUFV1 CTSH TNFRSF1A SUMO3 SNF8 CYBC1 DOK1 CLIC3 MAP1LC3B NCF1 R3HCC1 AP1M1 RPP38 H2AC25 MYLIP ADGRG3 ATP2A3 ZNF302 PRAF2 MAL PFN1 RNF40 C18orf32 FNTA CES2 BTAF1 ADA SMC4 TMEM134 HK3 ITGB2 REXO4 IL10RA NXT1 PERP NOP14 LCK GRB2 SKAP1 PIK3IP1 VIM SURF4 NOM1 PTPRCAP FBXO7 GUK1 RWDD4 NDFIP1 GIMAP1 UQCRFS1 PRPF38B CYB561D2 SSNA1 NSD3 NAP1L4 TLE5 ITPRIP VCP METTL26 GTF3A HEXB RRBP1 MRPL41 OTUB1 KPNA4 IFNAR2 EMD LAGE3 GNPTG LOC128125822 GADD45GIP1 RDX LRRFIP1

Column: 41598_2023_38754_MOESM7_ESM.xlsx-DETs-Unnamed_4
Caption: by the intersection of two core gene sets and DEGs (Fig. 3b, Supplementary Table **S6**)  Supplementary Table S6
Genes (319): LCK TARS3 ZBTB24 TBC1D10C DGCR6L RASSF5 CD55 REXO4 EDF1 APPL1 GPS1 MYLIP RHEB NSUN2 LST1 THAP7 LGALS3BP PRPF38B NOP53 ITPRIP MRPS26 TLN1 ACAP2 BLCAP RPN1 SERP1 ADGRG3 FBXO7 REX1BD MAP3K4 MBP TNIK TMEM183A DPH3 LDLRAP1 EEA1 LTB RANBP1 IL10RA ARF1 B3GAT3 PYURF THEMIS2 RBM17 RNF24 NAP1L4 RDX PDIA3 PPP1R2 PFN1 TRIB2 GOT2 ALOX5 SURF1 GGA1 MEGF9 TWF2 IDH2 KDM5B GYPC OSBPL8 PRAF2 TMCO4 TACC3 UVRAG SMC4 PIK3R1 SKAP1 SP3 TSEN54 SNRPB ANXA11 WDR77 MAL NFATC2IP TMEM147 EDC4 FNTA TPM4 CST3 ATP6AP1 HAGH HEXB ITSN2 RCSD1 MRPL41 FTH1 MACROH2A1 RNASEH2B DDX17 ITPA SCAND1 SQSTM1 CLIC3 GPX4 PTTG1IP ADA MIF RABAC1 NUP50 DOK1 ARPC5L NDFIP1 EEFSEC CDC14A RNH1 PGLS CNP NOL7 YWHAQ SGF29 METTL26 AAK1 MRPS24 MTG1 GRB2 HK3 CHIC2 GFUS CCT6A YTHDC1 OTULINL PAK2 PDK3 CAPN1 PTPRCAP EPB41 PCED1B PERP TLE5 BCAP31 SSNA1 TOB1 XPA CFD JTB RBM42 KPNA4 SIVA1 ARL6IP4 PPP2CA CCZ1B OSBPL11 GTF3A DGAT2 RAB4A SYNGR2 RALY UQCRFS1 SPAG7 GMFG FNBP1 DDIT4 PRSS23 BCL6 UBXN6 CTSH UBE2D1 MNDA MAP1LC3B IFNAR2 CISD3 R3HCC1 CYBA PPP1CA LTBR PLEKHJ1 RRBP1 ATP6V0E2 RPS2 PES1 TLR1 FLNA FARSA RNF6 MRPS34 RWDD4 FOXN3 PRPF31 SLC3A2 ATAD2B SIT1 TNFRSF1A TRPC4AP DEK GADD45GIP1 CHMP1A NUBP1 CNOT8 SEC61A1 TNRC6A BLTP1 CLTA EIF5A CCND3 TRAPPC5 VMA22 AIP COMMD5 HP1BP3 VIM TRIM27 IST1 SMARCB1 ILKAP C1orf35 CDC42EP3 CD8A ATP5IF1 NR1H2 TP53RK NCBP2AS2 NOM1 FCGR3B FERMT3 CD99 BTG3 NCOR1 VCP PPP1CC ETS1 CLPP SLC35H1 FCMR ATP1B3 CIB1 NBEAL2 SNF8 LRRFIP1 TLR2 DYNC2I1 EMD ABHD14A SYNRG AP1M1 ZNF302 RAB2A MPG UBE2D2 P4HB NCF1 TRIR PAF1 ALDH2 ATP2A3 SYNE2 MICU2 POLR2E GUK1 C18orf32 ENOPH1 PRADC1 ARF5 COX5A TOLLIP IMPA2 ITGB2 RNASET2 CAPN7 ITM2B HMGN1 CYBC1 RNF40 FCGR2B PVRIG RNF138 NXT1 SHISA5 GIMAP1 IFRD2 ECSIT SMAP1 RTF1 NDUFV1 MYDGF MAD1L1 TUSC2 EIF3G H2AC25 RNF130 SLC31A2 LAGE3 BTAF1 ADI1 NSMCE4A TSEN34 NSD3 ZNF408 OVCA2 SUMO3 PDIA4 AKIRIN2 NOP14 PRMT1 OTUB1 SMAP2 PANK4 HSPB1 PIK3IP1 TMEM134 HBM FBXL15 RPP38 ANP32B SURF4 CDC50A LAT NAMPT CES2 DPP7 SYTL1 GNPTG RFTN1 XBP1 CYB561D2 WAPL MFNG STXBP2 MED9
